Paper: PMC12562855
Source: Rummagene, which extracts columns of genes from supplementary tables. Genes are given as human symbols even where the study used another organism, and not in the table's order.

Column: ijms-26-09937.nxml-Table_1-Gene
Genes (7): B2M CD9 DDX4 NANOG UCHL1 WT1 ZBTB16
